Paper: PMC11227973
Gene lists read by software from the paper's tables and supplementary files (Rummagene). Names were converted to human gene symbols, whatever the organism studied; row order is not kept.

Column: szae024_suppl_supplementary_tables_1.pdf-0-BAD
Genes (45): ADCY5 ADCY9 AKT2 APC AXIN1 BRAF CASP3 CDH1 CDK6 CDKN2A CTNNA1 CTNNA2 CTNNB1 CYCS EGF ELK1 FOS GRB2 GSK3B HRAS ILK JUN MYC NRAS PDPK1 PLCG1 PLCG2 PLD1 PRKACB PRKCA PRKCB PRKCG PTEN RASSF1 RHOA RXRA RXRB RXRG SOS1 SOS2 STK4 TCF7L1 TCF7L2 TGFA TUBB4B

Column: szae024_suppl_supplementary_tables_1.pdf-1-ADCY3
Genes (44): ADCY1 ADCY2 ADCY4 ADCY6 ADCY7 ADCY8 ADRB1 CDK1 CSNK1D GJA1 GNA11 GNAI1 GNAI2 GNAI3 GNAQ GNAS GRM1 GRM5 GUCY1B1 HTR2A HTR2B LPAR1 PDGFA PDGFB PDGFRA PDGFRB PLCB1 PLCB2 PLCB3 PLCB4 PRKACA PRKACG PRKG1 PRKG2 TUBA1A TUBA1B TUBA3D TUBA4A TUBB TUBB2A TUBB2B TUBB3 TUBB4A TUBB6

Column: szae024_suppl_supplementary_tables_1.pdf-2-DRD1
Genes (45): ABL1 ANAPC11 ANAPC13 ATM BUB1 CCNA2 CCNB1 CCNB2 CDC16 CDC20 CDK2 CDKN1A CDKN1B CHEK1 CREBBP CUL1 E2F1 E2F2 E2F4 EP300 GADD45G GUCY1A1 HDAC1 HDAC2 MCM3 ORC1 PCNA PKMYT1 PLK1 PRKDC PTTG1 RAD21 RBX1 SFN SKP1 SMC1A SMC3 TGFB1 TJP1 YWHAB YWHAE YWHAG YWHAH YWHAQ YWHAZ

Column: szae024_suppl_supplementary_tables_1.pdf-3-CDC25B
Genes (45): AIFM1 ANAPC5 ANAPC7 ATR BUB1B BUB3 CCND1 CCNH CDC25A CDC25C CDC6 CDK7 CDKN1C CFLAR ESPL1 FADD FZR1 GADD45A IRAK1 IRAK2 IRAK3 MAD1L1 MAD2L1 MAD2L2 MAP3K14 MCM2 MCM4 MCM5 MCM6 MCM7 NFKBIA ORC5 PPP3R1 PRKAR1A PRKAR1B PRKAR2A RBL2 RIPK1 STAG1 STAG2 TGFB3 TNFRSF1A TRADD TRAF2 TTK

Column: szae024_suppl_supplementary_tables_1.pdf-4-BCL2
Genes (45): ACVR1 ACVR2A ACVR2B APAF1 BAX BIRC2 BIRC3 BMP4 BMPR1B BMPR2 CAPN1 CASP6 CASP8 COMP CSF2RB DCN DFFA FST GDF7 ID1 IL1B IL3 IL3RA INHBA INHBB NGF PPP2CA PPP2CB PPP2R1A PPP3CA PPP3CB PRKAR2B ROCK1 ROCK2 SMAD1 SMAD5 SMAD7 SMAD9 SMURF1 SMURF2 SP1 THBS1 THBS2 THBS3 ZFYVE9

Column: szae024_suppl_supplementary_tables_1.pdf-5-PPP2R1B
Genes (45): ARRB1 ARRB2 BCAR1 BMP2 CCL11 CCL22 CCL23 CCR2 CCR5 CCR7 CRK CSK CXCL2 CXCR3 CXCR4 CXCR6 ELMO1 FGR GNB1 GNB2 GNG2 GRK1 GRK2 GRK5 HCK INHBC ITK JAK2 LYN NCF1 PAK1 PREX1 PRKCD PTK2 PXN SHC1 TIAM1 VAV1 VAV2 VAV3 WAS WASL XCL1 XCL2 XCR1

Column: szae024_suppl_supplementary_tables_1.pdf-6-GNG3
Genes (43): ANAPC2 BTK CARD11 CCL2 CCL3 CCL5 CCND2 CCND3 CCNE1 CCR1 CD19 CD22 CD79A CD79B CD81 CDC27 CDC7 CDKN2B CDKN2D CRKL CXCL1 CXCL16 CXCL3 E2F3 GADD45B GNB3 GNB5 GNG12 INPP5D JAK3 MDM2 NFAT5 PARD3 PF4 PRKCZ PTK2B PTPN6 RAP1B SHC3 SKP2 SYK WEE1 ZBTB17
